Paper: PMC10527548
Gene lists read by software from the paper's tables and supplementary files (Rummagene). Names were converted to human gene symbols, whatever the organism studied; row order is not kept.

Column: cells-12-02314.nxml--Causative_Gene_Gene_Locus_Protein_and_Mode_of_Inheritance
Genes (19): ASL, APOB, ASS1, GALT, ARG1, SMPD1, ABCD1, MTTP, CYP27A1, SLC6A19, IVD, HEXA, TTPA, SLC2A1, OTC, PDHA1, HEXB, PHYH, ARSA
